Source: Rummagene, which extracts columns of genes from supplementary tables. Genes are given as human symbols even where the study used another organism, and not in the table's order.

Genes (9): C7 C3 C5 C4A C6 C12orf57 SUPT20H C2 C9
Column: mmc1.docx-1-Number

Paper: PMC12710006
